Paper: PMC4394448
Source: Rummagene, which extracts columns of genes from supplementary tables. Genes are given as human symbols even where the study used another organism, and not in the table's order.

Column: ijms-16-04774-s001.xls-Table_S1-Unnamed_2
Caption: Click here for additional data file
Genes (133): ANKZF1, ANP32A, AP2A1, APEX2, APOBEC1, ARID1A, BABAM1, BATF3, BCAS2, BPTF, BRCA1, CCNA1, CCNA2, CD163L1, CD38, CD70, CDC25B, CDK2, CDS2, CEACAM6, CEND1, CGAS, COPS5, CPEB2, CSNK2A1, CTNNBIP1, CUEDC2, CXCL13, DAP3, DCAF17, DDX54, DIPK1C, DNAJC7, EP300, EPOP, ESR1, FGD4, FGFR2, FKBP4, FKBP5, GATA2, GBGT1, GMPR2, GNAI1, GRID2IP, HDC, HMGB1, HPCA, HSP90AA1, HYAL3, ISM1, ITGA5, JDP2, KAT2B, KCNE3, KCNK9, KHK, KLF9, KPNA5, KRT19, KRT86, LAMP5, LILRA2, LRFN1, MAGEA11, MAPK1, MISP, NCOA1, NCOA2, NCOA3, NCOR1, NCOR2, NFIA, NR0B1, ODAD3, OR10H3, OR4B1, OXCT2, PAGE4, PARP1, PIAS1, PIAS2, PIAS3, PLAAT2, PLSCR2, PLTP, POFUT1, POU2F1, POU2F2, PPIH, PPP5C, PRDM2, PRKDC, PRMT2, RBM23, RBM39, RELA, RELT, RIOX1, RNF4, SARDH, SAYSD1, SIRPB2, SMARCA1, SMARCD1, SMARCE1, SNW1, SORBS1, SP1, SRC, ST3GAL1, STAT3, STAT5A, STIM2, STUB1, TAF1B, TAS2R60, TDG, THOP1, TNFSF8, TRAF3IP3, TRIM24, UBC, UBE2O, UBE3A, UBR5, UPP2, VEZF1, VPS16, XRCC5, XRCC6, ZBTB17, ZNF208

Column: ijms-16-04774-s001.xls-Table_S2-Unnamed_2
Caption: Click here for additional data file
Genes (350): ABL1, ABL2, ACTN1, ACTN4, AKT1, AKT2, AKT3, ALK, APOD, ARAF, ASH1L, ATP5F1B, ATR, AXL, BAZ1A, BAZ1B, BAZ2A, BAZ2B, BLM, BMX, BRAF, BRD1, BRPF1, BRPF3, BTK, CBL, CDC42BPA, CDC42BPB, CDC42BPG, CHD1, CHD2, CHD3, CHD4, CHD5, CHD6, CHD7, CHD8, CHD9, CIT, CLTC, CLTCL1, COP1, CREBBP, CSK, DAPK1, DDX1, DDX43, DDX53, DHX15, DHX57, DHX8, DHX9, DNAH10, DNAH11, DNAH2, DNAH5, DNAH6, DNAH7, DNAH8, DNAH9, DNM1, DNM2, DNM3, DST, DYNC1H1, DYNC2H1, EEF2, EFTUD2, EGFR, EP400, EPB41, EPB41L1, EPB41L2, EPB41L3, EPB41L4A, EPB41L4B, EPB41L5, EPHA1, EPHA2, EPHA3, EPHA4, EPHA5, EPHA6, EPHA7, EPHA8, EPHB1, EPHB2, EPHB3, EPHB4, ERBB2, ERBB3, ERBB4, ESR2, ESRRG, EZR, FARP1, FARP2, FGR, FLNC, FRK, FRMD3, FRMD4A, FRMD4B, FRMD5, FRMD6, FRMD7, FRMPD2, FYN, GAK, GFM1, GFM2, GRK1, GRK2, GRK3, GRK4, GRK6, GRK7, HCK, HERC1, IGF1R, ING1, INSR, INSRR, ITK, ITSN1, ITSN2, JAK1, JAK2, JAK3, KALRN, KAT6A, KAT6B, KDM5B, KDM5C, KDM5D, KIF13A, KIF13B, KIF1A, KIF1B, KIF21A, KIF21B, KMT2A, KMT2C, LATS1, LATS2, LCK, LONRF1, LONRF3, LRRK1, LRRK2, LYN, MACF1, MAP3K1, MATK, MCF2L, MERTK, MET, MID1, MID2, MRPS5, MSH6, MSN, MST1R, MTOR, MTRR, MYLIP, MYO10, MYO15A, MYO3B, MYO7A, MYO7B, NDOR1, NF2, NFKB1, NFKB2, NOS1, NOS2, NOS3, NSD1, NSD2, NSD3, NTRK1, NTRK2, NTRK3, OBSCN, PHF20, PIK3C2A, PIK3C2B, PIK3C2G, PIK3C3, PIK3CA, PIK3CB, PIK3CD, PIK3CG, PIK3R4, PKN1, PKN2, PKN3, PLCG1, POLR1B, POLR2A, POLR2B, POLR3B, POR, PPARG, PPEF1, PPEF2, PRKCA, PRKCB, PRKCD, PRKCE, PRKCG, PRKCH, PRKCI, PRKCQ, PRKCZ, PRKD1, PRKD2, PRKD3, PTK2, PTK2B, PTK6, PTPN13, PTPN14, PTPN21, PTPN3, PTPN4, RAF1, RANBP2, RASGRF1, RASGRF2, RASGRP1, RASGRP3, RDX, RET, RFPL4B, RNF135, RNF39, ROCK1, ROCK2, ROS1, RPL8, RPS2, RPS6KA1, RPS6KA2, RPS6KA3, RPS6KA4, RPS6KA5, RPS6KA6, RSF1, SHPRH, SMARCA2, SMARCA4, SOS1, SOS2, SPTAN1, SPTBN1, SPTBN2, SPTBN4, SRMS, STAT1, STAT2, STAT4, STAT6, SUV39H1, TAP1, TEC, TEK, TIE1, TLN1, TLN2, TNS2, TOP1, TOP1MT, TOP2A, TOP2B, TRAF2, TRAF4, TRAF5, TRAF6, TRAF7, TRIM10, TRIM11, TRIM15, TRIM17, TRIM2, TRIM21, TRIM22, TRIM23, TRIM25, TRIM26, TRIM27, TRIM28, TRIM3, TRIM33, TRIM34, TRIM35, TRIM36, TRIM38, TRIM39, TRIM4, TRIM41, TRIM43, TRIM45, TRIM46, TRIM47, TRIM5, TRIM50, TRIM51, TRIM58, TRIM6, TRIM60, TRIM62, TRIM64, TRIM65, TRIM66, TRIM67, TRIM68, TRIM69, TRIM7, TRIM71, TRIM72, TRIM77, TRIM9, TRIML1, TRIO, TRRAP, TUBB, TUBB1, TUBB2A, TUBB2B, TUBB3, TUBB4B, TUBB6, TXK, TXNRD1, TXNRD3, TYK2, TYRO3, UHRF1, UHRF2, VAV1, VAV2, VAV3, WDFY3, WRN, YES1, YTHDC2, ZMYND11, ZMYND8
